Gene lists read by software from the paper's tables and supplementary files (Rummagene). Names were converted to human gene symbols, whatever the organism studied; row order is not kept.

Genes (6): AKAP1, MCM3, SMC3, SYCP1, SYCP2, SYCP3
Column: 41467_2024_51185_MOESM6_ESM.xlsx-SU_2B-gene

Genes (37): AMH, BMP10, BRD2, BTLA, CALCR, CCK, CRYGC, EDA, EGF, GDNF, GNRH1, IGF1, IL10, IL16, IL17A, IL1A, IL2, IL4, IL6, KIT, LHB, LIFR, MIF, MSTN, NMU, NPY, OXT, PRL, PROS1, PSAP, PTN, THPO, TNF, TNFRSF9, TNFSF10, UCN, VEGFA
Column: 41467_2024_51185_MOESM6_ESM.xlsx-SU_3A-B-pathway_name

Genes (620): A1CF, A3GALT2, ACLY, ACOT6, ACSF3, ACTA2, ACTR6, ADA2, ADAM22, ADCY1, ADGRG6, AFG1L, AGTR2, AKAP12, ALDOB, ANKRD22, ANKRD29, ANLN, ANO6, ANXA2, AP4B1, ARCN1, ARFGAP3, ARFGEF1, ARHGAP31, ARIH1, ARMC2, ARMC8, ARMCX1, ARPC2, ASL, ASTE1, ATG2B, ATG9B, ATP2B1, ATPSCKMT, ATRAID, B3GLCT, B3GNT2, B4GALNT3, BAZ1A, BBS10, BICD1, BLVRB, BMP4, BMP5, BPIFB4, BPNT2, BRMS1L, BTK, C12orf56, C22orf23, C2orf42, C5, C5orf63, C7, CAPN14, CARD16, CBL, CBLL1, CCDC125, CCDC152, CCDC178, CCDC80, CCDC88C, CCIN, CCNYL1, CD163, CD226, CD24, CD8B2, CD96, CDC25C, CDC7, CDK16, CDKN2A, CENPB, CENPL, CES2, CFH, CHCHD4, CHI3L1, CHRDL1, CHST3, CLDN11, CLEC2L, CLEC4M, CLIC5, CLOCK, CLSTN2, CLU, CMTM4, CNOT1, CNTN3, CNTNAP1, CNTNAP3B, COL25A1, COL3A1, COL5A2, COL6A5, COLEC10, COLGALT1, COMMD10, COPB2, COPZ2, COQ10A, COX4I2, CPN1, CRAT, CRTC3, CT55, CTAGE1, CTCFL, CTSK, CUL9, CX3CR1, CYGB, DAW1, DCXR, DDB2, DDX25, DDX60, DEPDC7, DEXI, DGKH, DHX15, DIS3, DMRTC2, DNAJB6, DNASE1L1, DOCK3, DOCK4, DOT1L, DPYS, DRC10, DUS4L-BCAP29, DUSP10, ECM1, EDRF1, EFNB3, EGF, EIF3D, ELAVL2, ELOVL7, EN2, EPB41L4B, EPHB2, EPHX2, ERFE, ERLIN2, ERV3-1, EVA1C, EXOSC4, EXPH5, EXTL2, FAM114A1, FAM117B, FAM124B, FAM161B, FAM169A, FAM20A, FAU, FBXO34, FBXO43, FBXO5, FCRLB, FDXACB1, FGF10, FGF16, FHL2, FMN2, FMOD, FNTB, FOXI1, FYCO1, GAB3, GABRG1, GABRR2, GADD45G, GAGE12J, GALNT5, GART, GBE1, GCH1, GCLM, GCNT1, GGT1, GLI3, GLRA2, GLYATL1B, GLYATL2, GNPTAB, GNRH2, GNS, GPAT2, GPATCH3, GPR146, GPR155, GPR171, GPRC5D, GRIA2, GRM7, GRPEL2, GRSF1, GSDMC, GSTM5, GSTO2, GSTP1, H2AC8, HARS1, HHIPL1, HMGA2, HOXA10, HSD11B2, HTR3E, HTR5A, IFI44, IFITM1, IFNB1, IGSF11, IGSF3, IKBKG, IL11RA, IL12A, IL1A, IL1RAP, IL33, INA, INPP1, INPP5A, INSIG1, IPO9, IQCM, IQSEC3, IRAK2, IRF2, IRS4, ISG15, ITFG2, ITGA6, ITIH3, JAK2, JAK3, KAT6A, KCNA5, KCNIP4, KCNJ8, KCNQ4, KDM4C, KIAA0040, KIAA1191, KIAA1549, KIF11, KL, KLF11, KLRF1, KRT15, KRT18, KRT28, KRTAP5-9, LGALS1, LHFPL3, LHX2, LIPJ, LRIG3, LRRC14, LRRC32, LRSAM1, LTBR, LTO1, LY6K, LYSMD2, MALT1, MAML1, MAP2K1, MAP2K4, MAP2K6, MAPK1IP1L, MARVELD3, MATCAP2, MAU2, MED31, METTL1, METTL8, MFAP1, MFAP5, MFHAS1, MGARP, MGP, MIDN, MIGA1, MINAR1, MLLT10, MN1, MPI, MRPL51, MS4A18, MTMR11, MTSS1, MTTP, MUC1, MYCBP, MYD88, MYH2, MYL12B, MYL9, MYMX, MYOZ1, NAA16, NCAPG, NDC1, NDUFS8, NEDD9, NEIL3, NELFE, NKAIN1, NKAIN2, NKIRAS2, NKPD1, NOMO3, NPFFR2, NPIPB2, NPNT, NPY2R, NPY5R, NRM, NSF, NUDT2, OAF, OLAH, OLFM2, OPCML, OPHN1, OR10S1, OR11L1, OR2AJ1, OR52A5, OR52K2, ORAI3, OSBPL11, OSBPL1A, OSBPL5, OSTM1, OVCH1, OXLD1, P2RX4, PAMR1, PANK4, PAQR8, PARP8, PARP9, PDP2, PEMT, PEX1, PGLS, PHF11, PHGDH, PIAS3, PIF1, PIWIL1, PJVK, PKP2, PLAA, PLCG2, POLR2C, POM121L2, PON3, POU5F2, PPP2CA, PPP3CC, PPP4R2, PRDM1, PRMT2, PROCA1, PROSER1, PRSS51, PRTFDC1, PSD3, PSMC4, PSME1, PTF1A, PTGER2, PUS1, RAB24, RAB34, RAB39A, RACK1, RAPGEF1, RASAL2, RASSF6, RBBP8, RBM44, RBMXL3, RBP1, RFC4, RFX5, RGS8, RGS9, RHOBTB1, RIC1, RICTOR, RILPL2, RIMS2, RNASE1, RNF138, RNF141, RPGRIP1, RPH3A, RPL10A, RPL11, RPL13A, RPL18A, RPL19, RPL21, RPL24, RPL30, RPL31, RPL34, RPL35, RPL35A, RPL36AL, RPL37, RPL37A, RPL41, RPL8, RPLP1, RPLP2, RPP25L, RPS11, RPS13, RPS14, RPS15, RPS15A, RPS19, RPS21, RPS25, RPS27, RPS27A, RPS29, RPS3A, RPS4X, RPS5, RPS6, RSPH3, RUFY3, RUMY1, RYR3, S100P, S100PBP, SALL4, SAMD7, SANBR, SAV1, SCAI, SCAMP5, SCGN, SCML1, SDHAF1, SEC11A, SEL1L, SEL1L3, SERPINA10, SERPINB6, SERPING1, SESN1, SETBP1, SETD7, SFSWAP, SH3BP2, SH3BP4, SH3PXD2B, SHC4, SIX2, SLC12A2, SLC15A2, SLC15A5, SLC18A2, SLC24A1, SLC24A5, SLC25A19, SLC25A29, SLC25A42, SLC2A11, SLC2A9, SLC35C1, SLC44A1, SLC44A4, SLC51A, SLC5A1, SLC5A8, SLC68A1, SLC7A3, SLC7A7, SLC9A4, SLC9A9, SLN, SMC6, SMIM28, SMURF2, SNCA, SNN, SNRPD2, SNX10, SNX24, SNX30, SOWAHB, SPAG8, SPIB, SPIN3, SPINK6, SPRR2B, STARD8, STIL, STRBP, STXBP5, SUOX, SVOP, SYK, SYNE2, SYPL1, TAB3, TAF5L, TAL1, TANGO6, TBC1D2, TBC1D25, TBCA, TBCC, TCF19, TCF20, TENM3, TENM4, TESMIN, TET1, TEX15, TGFB1I1, TGFB2, TGFB3, THAP11, TIGD7, TIMP1, TLR3, TMC2, TMCO4, TMEM147, TMEM192, TMEM255B, TMEM259, TMEM267, TMEM64, TMEM70, TMPRSS5, TMPRSS9, TMTC1, TNFRSF10D, TNNC2, TOB1, TP53I11, TP53I3, TPCN1, TPD52L3, TPM1, TPM2, TPP1, TPST1, TRIM16, TRIM25, TRIM4, TRIM60, TRPC7, TSEN15, TSNARE1, TTC7B, UBA52, UBE2L6, UBE2V2, UBL3, UBL4A, UBQLN1, UGDH, UGGT2, ULBP2, ULBP3, UNC5D, UQCC5, UQCRB, USE1, USP30, USP31, USP9X, VASH1, WARS1, WDR19, WNT9B, XRCC2, XRRA1, ZBED3, ZBTB18, ZC2HC1A, ZCCHC13, ZDHHC13, ZEB1, ZFP57, ZFP69B, ZKSCAN1, ZMYND12, ZNF235, ZNF266, ZNF32, ZNF343, ZNF436, ZNF496, ZNF512, ZNF576, ZNF582, ZNF691, ZNF722, ZNF782, ZNF805, ZNRF2
Column: 41467_2024_51185_MOESM6_ESM.xlsx-SU_4C-adult_primordial_vs_intermediate_set_5

Genes (172): ABCA3, ACKR5, ACTRT3, ACVRL1, ACY1, ADA2, ADAMTS12, ADHFE1, ADRA2A, AGER, AGO3, AMY2B, ANKRD55, ANXA3, APOBEC3G, ARHGEF40, ARHGEF6, ARMC12, ARMCX4, ATP6V0A2, C1orf141, CAMK1G, CCER1, CDA, CDADC1, CDR2L, COL5A2, CRAMP1, CREB1, CXCL3, CYLC2, DAPK2, DDO, DENND2B, DHH, DHRS2, DPEP1, DRC10, EDNRB, EFHB, EGR3, ERLN, FAM90A1, FBXO4, FGF16, FKBP6, FOXJ2, FUOM, GALR1, GASK1A, GJA5, GLIPR1L2, GLRB, GPR183, GRK5, GRTP1, GRXCR1, HSBP1L1, HSD17B12, HSPA6, IFIT5, IFNAR2, IL1A, INTS14, IRGQ, ITLN1, ITM2B, JAKMIP2, KCNJ5, KDM6A, LCNL1, LDLR, LRRC73, LRRTM3, LTB4R, LYPD5, MAMLD1, MCF2L, MLANA, MMP28, MOBP, MSRB3, MTMR8, MYD88, NDP, NKAIN1, NME9, NOX4, NPY1R, NR1H4, NR4A2, NRBP2, NT5DC2, OLFM1, OR1N2, OSCP1, OSGIN2, OVGP1, OXCT1, P2RX5, P2RY12, PABIR2, PABIR3, PACC1, PARVG, PBLD, PCDHGB7, PCP4, PDZD2, PLAAT4, PLEKHH1, PLXNA2, PPAN, PPP1R17, PRR3, PRRX1, PTGER2, PTGES3L, PTGR3, RBAK, REP15, RFX8, RIPK4, RIPOR1, RRM2, SAMD8, SCG5, SCML4, SDHD, SERTAD2, SHISAL2A, SIRAL1, SKIC8, SLC22A9, SLC25A24, SLC2A14, SLC35G6, SMIM18, SMO, SOCS5, SPRR2B, STAT6, STON1, STX1A, STX3, SYT9, TAS2R5, TMEM126B, TMEM225, TMEM37, TMEM52, TNFAIP2, TNFSF15, TNFSF9, TOE1, TRIM35, TSKS, TTC8, TWNK, TWSG1, UBASH3B, UROD, XYLB, ZFP92, ZHX1-C8orf76, ZNF12, ZNF211, ZNF233, ZNF429, ZNF436, ZNF621, ZNF630
Column: 41467_2024_51185_MOESM6_ESM.xlsx-SU_4C-child_primordial_vs_intermediate_set_1

Genes (518): ABCF2, ACOT12, ACSS3, ACTA1, ACTMAP, ACYP1, ADA2, ADAMTS1, ADM2, AKNA, ALDH2, AMH, AMHR2, AMOTL2, AMPD3, ANKRD22, ANKRD30A, ANP32E, APBB2, APOBEC3C, APOBEC3G, AQP11, AR, ARC, ARHGAP21, ARHGAP28, ARHGEF40, ARID5B, ARLN, ARMCX2, ARPIN, ARRDC3, ASB13, ASB6, ASTN1, ATF6B, ATG4D, ATP10D, ATXN7L3, AXL, B2M, B3GALT2, B3GNT7, BARX1, BAX, BCAR3, BEST4, BEX2, BICD1, BICDL1, BIN1, BLVRB, BMP4, BSPRY, BST1, BTG2, BTN3A1, C12orf56, C17orf100, C1QTNF7, C1R, C1RL, C1orf141, C2CD4B, C3orf18, C4orf17, C5orf15, CA11, CACNB3, CALCRL, CALHM2, CALHM4, CARD16, CBX6, CCDC184, CCKBR, CCL22, CCNL1, CD44, CD63, CD74, CD8B2, CDADC1, CDC40, CDC42SE1, CDO1, CFHR1, CHCHD5, CHMP4C, CHST14, CKAP2L, CLDN1, CLIC1, CMTM3, CNGB3, CNN3, COL4A1, COL4A2, COPG2, CORO1C, CPE, CPSF4L, CRIPTO, CRYL1, CTDSP1, CTNNAL1, CX3CR1, CYP11A1, CYP3A4, DAB2, DDAH2, DDC, DDR2, DEF6, DGCR6L, DISC1, DMRT3, DMRTC2, DOCK8, DOK4, DPAGT1, DRAM1, DSE, EDNRB, EFEMP2, EFHD2, EFNA1, ELFN2, EMX2, ENC1, ENO2, ENPP4, ERAP2, ERAS, ERICH6, ERICH6B, ERLN, EXD1, FABP3, FAH, FBP2, FBXO39, FBXW5, FCGR2A, FFAR1, FHL1, FIG4, FKBP9, FKRP, FLT1, FOLH1, FOXL2NB, FRAT2, FSTL1, GAL3ST1, GALNT7, GASK1B, GATAD1, GBP1, GBP5, GCOM1, GFRAL, GIMAP1, GJA1, GLI3, GLIPR1L1, GLIPR2, GLT8D2, GLYATL1, GOLM2, GP9, GPC4, GPR37L1, GPRIN3, GPX7, GRK5, GSC2, GSDMD, GSN, GYPC, H1-5, H3C8, HEG1, HEMK2, HIPK3, HK2, HLA-A, HLA-B, HLA-DRA, HLA-E, HS3ST1, HSPA6, HYKK, IDS, IFFO1, IFI27L2, IFI35, IFIT5, IFITM3, IGFBP5, IGSF11, IL11RA, IL4R, IMPG2, INAFM2, ING1, INHA, IQANK1, IQGAP2, IRGQ, ITGB3, ITM2B, ITPRIPL2, JADE2, JCAD, KCNE3, KCNQ3, KCNQ5, KDM4E, KIAA0040, KIAA1217, KIAA1328, KIF1A, KIFC3, KLF3, KLF9, KLHDC8A, KLHDC8B, KLHL26, KLHL4, KLK13, KLKB1, KMT2A, KRCC1, KRT8, LCP2, LDLR, LDLRAD4, LGR4, LOX, LPP, LRP1, LRP10, LRRC15, LRRC2, LRRC37B, LRRC45, LRRN2, MAGEC1, MAGEF1, MAGEH1, MAMLD1, MAOA, MAP3K7, MAPK11, MBD5, MCFD2, MDH1B, MECR, MFAP2, MFSD12, MGARP, MGAT1, MICB, MINAR1, MIP, MMADHC, MMD, MOB3C, MPPED2, MRC2, MRPL50, MS4A3, MSANTD2, MSRB1, MSRB3, MSTN, MT1E, MYCN, MYD88, MYL9, NBDY, NDP, NDST4, NECAB2, NEUROG1, NFKBID, NINL, NLE1, NPRL2, NR0B2, NR1H4, NR2E1, NRARP, NUDT17, NXPE3, OCIAD1, OLFML2A, OPRM1, OPTN, OR10A6, OR4D5, OR52N5, OSGIN1, OSGIN2, OVOL1, OXER1, P3H4, PAK3, PANK4, PARP9, PCDH11Y, PCDH17, PCDHB3, PCDHB9, PCYOX1, PCYT1B, PDE2A, PDGFC, PDGFRB, PDK4, PDP2, PF4, PFKFB4, PGM1, PGRMC1, PHF12, PKD2, PLAAT3, PLAAT4, PLAT, PLEKHA2, PLK3, PLP2, PLPP5, PLS3, PLSCR1, PLSCR2, PLXNA2, POGLUT1, PPARA, PPM1D, PPP1R1A, PRAM1, PRCD, PRKACB, PRR23B, PRR3, PRRX1, PRRX2, PRSS23, PRSS57, PSMB8, PSMB9, PTPN11, PTPRR, PYDC1, RAB13, RAB24, RAB31, RAP1A, RAP2B, RAPGEF3, RASGRP3, RASL12, RBAK, RBP1, RCC1L, REEP6, RFX5, RGCC, RGN, RHOB, RHOQ, RLN2, RNASEL, RNF217, RNF5, RRAD, RRAGB, RRAGD, RRH, RTL6, RWDD2B, S100A13, SACK1A, SAMD14, SAT2, SCAMP5, SCG5, SDC4, SERPINA5, SERPIND1, SERPINE1, SERPINH1, SFMBT2, SFRP4, SH2B1, SH3BGRL, SIPA1L2, SLC16A1, SLC16A2, SLC16A9, SLC1A4, SLC22A10, SLC22A2, SLC25A24, SLC2A1, SLC2A14, SLC35F1, SLC38A1, SLC40A1, SLC4A11, SLC4A5, SLC50A1, SLN, SMIM10, SMIM13, SMOC1, SNCA, SNORC, SOBP, SOCS5, SPATA18, SPATA7, SPMAP2, SPOCD1, SPPL2B, SPRR2F, SPRY4, SSU72L3, SSUH2, ST3GAL2, STAT6, STK40, STMN3, STON1, SULF1, SUSD3, SYDE2, SYNE1, SYNGR4, TAP1, TAPBP, TAS2R30, TASP1, TAT, TBCEL, TCEAL2, TCF21, TGIF1, THBD, THBS2, THEMIS, TIE1, TIMP1, TJP3, TMEM120A, TMEM139, TMEM176A, TMEM42, TMEM47, TMEM65, TMEM98, TMSB10, TNFAIP1, TNFAIP2, TNFAIP6, TNFRSF1A, TOM1L2, TOX, TPM4, TRABD2A, TRAPPC13, TRIAP1, TRIM16, TRIM35, TRIM56, TRIM66, TRIT1, TST, TTC8, TUBA1A, TUBB6, TWSG1, UBAP1L, UTRN, VEGFA, VIT, VPS26B, VSIG10, VSTM4, VWA3B, WDR38, WDR45, WNT6, ZBTB2, ZBTB25, ZBTB9, ZDHHC13, ZFP69, ZKSCAN2, ZMAT4, ZNF135, ZNF17, ZNF222, ZNF286A, ZNF35, ZNF37A, ZNF426, ZNF429, ZNF48, ZNF551, ZNF75D, ZNF793, ZNF837, ZNF862, ZSWIM5
Column: 41467_2024_51185_MOESM6_ESM.xlsx-SU_4C-child_primordial_vs_intermediate_set_3

Genes (362): AASS, ACKR3, ACOT2, ACRBP, ACSM1, ACSM6, ACVR1, ADAM10, ADAM32, ADAMTS5, AGPAT4, AKAP12, ALCAM, ALDH2, ALDOC, ALOX5, AMIGO2, AMMECR1, ANKRD55, ANXA4, APCDD1, APOBEC2, APOBEC3F, APOBEC3G, APOE, APOL6, AR, ARHGEF10L, ARPIN, ASB13, ASS1, ATOSB, ATP10D, ATP7A, AXL, B2M, BACE2, BCAT1, BEND4, BEST4, BEX1, BEX4, BEX5, BLOC1S4, BMP8A, BMPR2, BST2, C1GALT1C1, C1QTNF7, C1orf141, C4orf17, CADM4, CALCRL, CARD10, CASP9, CAST, CAVIN1, CAVIN2, CBLN1, CCDC184, CCDC196, CCL22, CD22, CD226, CD274, CD74, CERS5, CFAP52, CFAP58, CFAP91, CFHR1, CHAF1B, CHCHD10, CHL1, CIMIP2A, CLEC4M, CLIC1, CMBL, COMT, COQ5, CPNE8, CRACR2A, CTSO, CXXC4, CYP39A1, CYSLTR2, DACH2, DALRD3, DAW1, DDAH2, DDR2, DENND2D, DENND6A, DEPDC1B, DGKH, DHH, DHRS1, DHRS7, DLG3, DPAGT1, DSP, DTX3L, EDNRB, EFS, EMC9, EMID1, ENC1, ENO2, EPHA5, EPHX4, ERAP2, ERVW-1, ESR1, EXPH5, F12, F2R, FAM110C, FAM111A, FAM114A1, FAM151B, FAM47E, FGF2, FHL2, FKBP9, FMOD, FOXL2, FRY, FZD7, G0S2, GAD2, GATA4, GBP6, GCNA, GPR173, GPRC5A, GPX8, GREM1, GSTA4, GUCY1A1, GYPC, H2BC21, HAS2, HELB, HEY1, HLA-A, HLA-B, HLA-DRA, HLA-E, HRH1, HRNR, HS3ST1, HSPBAP1, HTRA1, IFIH1, IFITM2, IFITM3, IGFBP5, IHO1, IL15, INO80E, IQCH, ITLN1, ITPA, JCAD, JMJD7-PLA2G4B, JUN, KCND1, KCNIP3, KCTD13, KDM4C, KL, KLHDC8A, KLHDC8B, KLHL3, KLHL32, KRT8, LAMC2, LAMP5, LCAT, LDLRAD4, LGI3, LHFPL3, LIG4, LIMK2, LIPH, LITAF, LPL, LRRC32, LRRK2, LRRN2, LY6G5C, MAMLD1, MAOA, MAOB, MAP3K5, MAPKAPK3, MDK, MFAP2, MFSD1, MGARP, MISFA, MOBP, MOV10, MRC2, MRM3, MROH2A, MT1E, MT1F, MTARC1, MTCL1, MX1, MXRA7, MYC, MYL9, N4BP2L1, NAP1L2, NAP1L5, NAT9, NDNF, NDP, NECTIN2, NEGR1, NEXN, NLRP1, NOTCH3, NRK, NRP2, NVL, OAS1, OCIAD2, P2RX1, PABIR2, PABPC4L, PABPC5, PAK6, PARP9, PCDH17, PCDHA6, PDGFC, PDK4, PDZK1IP1, PEX10, PF4, PJA1, PKIA, PLAAT3, PLAAT4, PLBD1, PLEKHA2, PLEKHG4B, PLP2, PLPP2, PPP1R14A, PPP1R17, PPP1R1A, PRKACB, PRR18, PXN, QTRT1, RAB34, RAB3B, RAC2, RCN1, RELT, RFC5, RGPD2, RHBG, RHOU, RITA1, RNASEL, RNF207, RRAD, RTL8B, S100A11, S100A13, S100A16, S100A6, S1PR1, SAMD3, SAMD9L, SAT2, SEL1L3, SELENBP1, SELL, SEPTIN6, SERPINH1, SERTAD4, SH3BGRL, SH3PXD2A, SHE, SIGLEC11, SIGLEC16, SIX4, SLC2A14, SLC7A6, SMARCA1, SMIM3, SPATA13, SPATA20, SPIN3, SPRR2F, SRPX, ST6GALNAC2, STAT6, STEAP1, STMN3, STXBP5L, SULT1C4, SYNPO2, TANGO2, TAS2R5, TBC1D24, TBC1D9, TCEA3, TCEAL2, TESK2, TGFB3, TGIF1, TIMP1, TINAGL1, TLCD2, TM4SF1, TMEM176A, TMEM176B, TMEM221, TMEM229A, TMEM42, TMEM98, TPGS1, TRABD2A, TRIM4, TRIM50, TSHR, TTC13, UBASH3B, UBE3D, UST, VWA2, VWC2, WDR4, WDR86, WIPI1, WNT2, WNT2B, WNT3, XG, ZBTB20, ZBTB9, ZC3HAV1, ZFAND4, ZFP41, ZNF41, ZNF512, ZNF565, ZNF616, ZNF671, ZNF711, ZNF728, ZNF775, ZNF839, ZSWIM4, ZSWIM5
Column: 41467_2024_51185_MOESM6_ESM.xlsx-SU_4C-child_primordial_vs_intermediate_set_4

Genes (742): AASS, ABHD15, ABHD4, ABLIM2, ABO, ABRACL, ACER3, ACSM3, ACSS3, ACTRT1, ACYP1, ADAMTS1, ADAMTS5, ADGRB1, ADH1A, ADORA2B, AGAP9, AGER, AGO3, AHNAK, AKAP12, AKT2, ALCAM, ALDH1A1, ALDH2, ALOX5, ALS2CL, AMH, AMMECR1, ANG, ANGPTL2, ANKRD22, ANKRD49, ANO2, ANP32E, ANXA5, ANXA9, AOX1, APCDD1L, APOBEC3C, APOBEC3G, APOE, APOL6, APOOL, APRT, ARC, ARFGAP1, ARHGEF4, ARID3A, ARID5B, ARMC12, ARMCX2, ARMCX3, ARMH1, ARPIN, ART5, ASB13, ASIC4, ASS1, ASTN1, ATG2A, ATP10D, AXL, B2M, B3GNT5, B3GNT7, B4GAT1, BAG4, BAG5, BEX1, BEX2, BEX3, BFSP1, BICD2, BLOC1S4, BLVRB, BPHL, BPIFB1, BRI3BP, BRS3, C18orf54, C18orf63, C1QTNF7, C1R, C1orf141, C9orf72, CALCRL, CALD1, CAP2, CARD10, CARD16, CASP3, CASP4, CASP8AP2, CATSPERB, CBLN3, CCDC17, CCDC196, CCDC74B, CCKBR, CCL3L3, CCNG1, CCNL2, CCT8L2, CD22, CD248, CD276, CD33, CD63, CDC42EP4, CDC42SE1, CDKN2C, CDNF, CEACAM18, CEACAM19, CFAP20, CFAP221, CFAP45, CFB, CFHR1, CFHR3, CFHR4, CFHR5, CFI, CFLAR, CHMP4C, CHST14, CIMIP6, CKB, CKMT1A, CLCN2, CLDN1, CLDND2, CLEC4C, CLEC4M, CLHC1, CLIC1, CLMP, CLPS, CMBL, CMIP, CMTM3, CMTM7, CNST, CNTFR, COL14A1, COL24A1, COL9A1, COMT, CPEB4, CRACDL, CRB3, CREB3, CRELD1, CROT, CRYAB, CRYL1, CSRNP3, CSTB, CTDSP1, CTSK, CTSO, CUTA, CYP8B1, CYS1, CYTIP, DALRD3, DCLK2, DCN, DDAH2, DDN, DDX28, DDX56, DDX60, DEFB125, DHH, DIS3L, DMRTC2, DNAH6, DNAI2, DNAJC12, DOC2A, DOCK10, DPP4, DPYSL3, DRC8, DRD3, ECE1, EDNRB, EEF1A1, EFEMP1, EFHC1, EFNA1, EFNB2, EFS, EGFR, EGR1, EGR3, EHHADH, EID1, ELAVL4, EMC9, EMP1, EMX2, ENC1, ENDOV, ENPP5, ENPP6, ENTPD1, EPCIP, EPHB1, EPM2AIP1, EPOR, EPPIN, ERAP2, ERG28, ETV2, EXD1, EXOC6B, F3, FAM114A1, FAM124B, FAM13C, FAM169A, FAM185A, FAM186B, FAM219B, FAM53B, FAM76B, FAS, FBP1, FBXL12, FBXL8, FBXO11, FBXO15, FBXO17, FBXO45, FBXW5, FCGR2A, FCMR, FDXACB1, FER, FHL1, FHL2, FHOD1, FILIP1, FKBP9, FNDC5, FOXB1, FOXL2, FOXL2NB, FST, FTL, FUOM, FXYD6, FYB2, G0S2, GAD2, GAS6, GATA4, GATM, GBP1, GBP4, GBP5, GCM2, GDF3, GDPD1, GEN1, GIMAP1, GIMAP2, GJA1, GLIPR1L2, GLIPR2, GLT8D1, GNB4, GOLM2, GOLT1B, GP9, GPC1, GPCPD1, GPD1L, GPM6A, GPR31, GPR61, GPRASP1, GPRASP2, GPRIN3, GPX3, GRB2, GREM1, GRIK3, GRXCR1, GSN, GUCY1A1, GUCY1B1, H1-2, H3C10, H3C6, H4C6, HAMP, HEATR3, HES1, HEYL, HHLA1, HLA-A, HLA-B, HLA-C, HLA-DQA2, HLA-DRA, HLA-E, HPSE, HS1BP3, HS3ST1, HS3ST3B1, HSD3B7, HSPA1A, HSPA1B, HTR2B, HTRA1, HUNK, ICAM2, IFI16, IFI27L1, IFITM2, IFITM3, IFNA17, IGSF11, IL13, IL18, IL6R, ING1, ITGA2, ITGAX, ITLN2, ITM2B, ITPKB, ITPR2, IVD, JCAD, KANSL1L, KCNA5, KCNH2, KCNJ13, KCNK1, KIAA1191, KIF1A, KIF21A, KLF15, KLHDC8A, KLHDC8B, KLHL20, KLHL27, KLHL4, KLRC4-KLRK1, KRCC1, KRT27, KRTAP10-3, KTI12, L3HYPDH, LAMA1, LANCL3, LASP1NB, LAX1, LCNL1, LDHB, LDLRAD2, LDLRAD4, LGALS3, LGALSL, LGR4, LHX1, LIAS, LILRA2, LIPH, LOC102724594, LOXL4, LPAR5, LPXN, LRFN1, LRP10, LRRN2, LRRTM3, LTC4S, LURAP1L, LYG1, LYLDT1, LYPD5, MACIR, MAGEB6, MAGEC2, MAGEH1, MAMLD1, MAOA, MAOB, MAP2K6, MAP3K7, MAPKAPK3, MAPRE3, MATCAP1, MCFD2, MCIDAS, MDK, MECOM, MECP2, MED27, MED30, MERTK, METTL17, METTL5, MFAP2, MGARP, MGAT4A, MICALL1, MIP, MIS12, MKI67, MLLT11, MMP21, MMP27, MMRN2, MOBP, MON1B, MOSMO, MPC1, MPZ, MRC2, MROH5, MT-CO1, MT-CO3, MT-ND1, MT1E, MT2A, MTARC1, MTHFD1, MTMR9, MYL12B, MYL9, MYO15B, MYOT, NAP1L2, NAT8, NBDY, NDP, NDUFAF1, NFATC1, NFIB, NHLRC1, NIBAN1, NOTCH2NLC, NOTCH3, NPY1R, NR0B1, NR1H4, NRARP, NRBP2, NRF1, NSUN7, NT5C2, NUP160, NUPR1, OARD1, OCIAD2, ODAD1, OPRD1, OR10S1, OR52K2, OR6Q1, ORAI3, OSTCP2, OVGP1, P2RX1, P2RY12, P3H2, PADI1, PADI4, PAK3, PAM, PANX1, PARP3, PARP9, PAWR, PCDH17, PCDHB2, PCDHB3, PCP4, PDE4B, PDGFB, PDGFRB, PDK4, PEG3, PEX11G, PF4, PGBD5, PGLS, PHLDA3, PKD2, PKD2L2, PKIG, PLAAT2, PLAAT3, PLAAT4, PLAT, PLD1, PLEKHH2, PLP2, PLSCR1, PODNL1, POFUT2, POGLUT1, POGLUT3, POLR3K, PON3, POU2F2, PPM1D, PPP1R14A, PPP1R1A, PPP4R2, PRDX6, PRKACB, PRKAR2B, PROK1, PRR23B, PRR3, PRSS23, PSMB8, PTBP3, PTCRA, PTGDS, PTGER2, PTGES3L, PUDP, PWWP2A, PYROXD2, RAB31, RAB34, RACK1, RASL11A, RASSF5, RB1, RBBP6, RBKS, RBP1, RCAN2, RCC1L, RDX, REEP6, REL, REP15, RERG, RFTN2, RFX4, RFX8, RGS10, RGS8, RHOH, RHOXF2, RIDA, RIMS3, RNASE1, RNF139, RNF152, RNF5, RPAIN, RRAD, S100A13, S100A4, S100A6, S1PR1, SAMD10, SAMD9L, SAPCD2, SAT2, SCAND1, SCARA3, SCD5, SCG5, SCML4, SCNN1B, SDC4, SDS, SEC11C, SELL, SEMA4A, SERGEF, SERPINA10, SERPING1, SERPINH1, SH3BGRL, SH3PXD2A, SHCBP1, SIAH3, SIPA1L2, SLC10A1, SLC16A9, SLC22A31, SLC22A4, SLC25A34, SLC29A2, SLC2A14, SLC30A7, SLC38A1, SLC38A11, SLC40A1, SLC44A5, SLC9B2, SLFN13, SMARCA1, SMPD1, SNRNP25, SNX32, SOCS5, SPARC, SPATA16, SPATA18, SPMAP2, SPRR2F, SRPX, SSTR5, SSX2IP, ST6GALNAC1, STEAP2, STEAP3, STON1, STOX1, STX2, SULT1C4, SUN3, SUSD3, SYCP1, SYNDIG1, SYNGR3, SYNPO2, TACR1, TAPBP, TAS1R3, TAS2R3, TAS2R30, TAX1BP3, TBC1D16, TBCK, TCEAL2, TCEAL9, TCIRG1, TEKT2, TGIF1, THRSP, TIGD1, TIMD4, TIMP1, TINAGL1, TM4SF1, TM4SF18, TMCC3, TMEM108, TMEM121B, TMEM141, TMEM170A, TMEM176B, TMEM217, TMEM218, TMEM42, TMEM81, TMEM98, TMLHE, TMSB10, TMSB4X, TNFAIP2, TNFRSF8, TNFSF4, TPGS1, TRABD2A, TRERF1, TRIB2, TRIM16, TRIM34, TRIM4, TRIM50, TRIM56, TRIM72, TSEN15, TST, TTC8, TUBA1A, TUG1, TULP2, TUNAR, TXLNB, UBE2QL1, UCP2, UNC50, UQCC1, USP47, UST, UTRN, VASH2, VHL, VIPAS39, VSTM2L, VSTM4, VWA2, WDR47, WIPF3, WNT11, WNT2, WNT6, WRNIP1, WT1, ZBED11, ZBED3, ZBTB26, ZBTB4, ZC3HAV1, ZEB2, ZFP36L1, ZFTA, ZGLP1, ZMAT5, ZNF12, ZNF134, ZNF18, ZNF226, ZNF268, ZNF286A, ZNF334, ZNF395, ZNF461, ZNF491, ZNF526, ZNF540, ZNF563, ZNF565, ZNF566, ZNF572, ZNF584, ZNF621, ZNF627, ZNF671, ZNF709, ZNF75D, ZNF792, ZSCAN1, ZSWIM5
Column: 41467_2024_51185_MOESM6_ESM.xlsx-SU_4C-child_primordial_vs_intermediate_set_5

Genes (1352): A3GALT2, ABCB1, ABHD3, ABI3BP, ABL1, ABO, ACAN, ACBD6, ACMSD, ACO1, ACOT6, ACOXL, ACP3, ACSF3, ACSL4, ACTG1, ACTG2, ACTR8, ACVR2B, ADA2, ADAM28, ADAMTS12, ADAMTS16, ADAMTS8, ADAMTSL3, ADGRE5, ADRA1D, AFF1, AGBL1, AGO2, AGO3, AGPAT5, AIFM2, AKAP9, AKR1C3, ALCAM, ALDH4A1, ALDH5A1, ALKBH1, ALOX15, ALOX5, ALPG, AMHR2, AMIGO2, AMOTL2, AMPD2, AMPD3, AMZ2, ANK2, ANKHD1-EIF4EBP3, ANKRD13B, ANKRD35, ANKRD36B, ANKRD46, ANLN, ANXA10, ANXA2, ANXA5, ANXA7, AP2A2, APAF1, APOLD1, AR, ARGLU1, ARHGAP15, ARHGAP31, ARHGAP5, ARHGEF15, ARHGEF2, ARHGEF4, ARID3A, ARID5B, ARMC1, ARMCX1, ARMCX4, ARPC2, ARSA, ARSD, ASAP1, ASB13, ASIC1, ASPG, ASXL3, ATAD3C, ATG7, ATM, ATP1A1, ATP2C1, ATP5IF1, ATP6V1D, ATRAID, AXL, B3GNT6, BANP, BASP1, BAX, BAZ1A, BAZ2B, BBS9, BCAT1, BDKRB2, BEX3, BEX5, BHLHE22, BICD1, BIRC5, BMP4, BMP5, BMPR2, BMX, BORCS6, BRCC3, BRDT, BRIX1, BRPF3, BSN, BSND, BTBD7, BTC, BTN3A3, BUB3, C11orf65, C11orf68, C11orf71, C14orf93, C16orf90, C1RL, C1orf115, C2orf15, C5, C6orf62, C7orf33, C8orf58, CA10, CABLES2, CACHD1, CACNA1G, CACNB4, CACYBP, CADM1, CALCOCO2, CALHM2, CAPNS1, CAPZA1, CASP8, CBFA2T2, CBLN3, CBX5, CCDC102A, CCDC117, CCDC125, CCDC126, CCDC146, CCDC152, CCDC172, CCDC198, CCDC59, CCDC69, CCDC8, CCDC80, CCDC88C, CCDC91, CCIN, CCL4L2, CCND2, CCNH, CCR8, CD164, CD200, CD276, CD36, CD80, CDC14A, CDC20, CDCA7L, CDH11, CDH17, CDK19, CDK4, CDK5RAP2, CDK7, CDKAL1, CDYL, CELA2B, CENPF, CENPQ, CENPU, CEP128, CEP295, CEP85, CEP95, CERS1, CFH, CFI, CFLAR, CHCHD10, CHD3, CHGB, CHI3L1, CHL1, CHML, CHN1, CHRD, CHRM3, CHRND, CHST13, CHST3, CHST8, CIRSR, CKB, CLCA1, CLDN11, CLDN8, CLEC12B, CLEC4M, CLIC6, CLSPN, CMTM3, CMTR1, CNPY4, CNRIP1, CNTD1, CNTN6, CNTNAP1, CNTNAP2, COCH, COL14A1, COL4A1, COL4A2, COL5A1, COL5A2, COL6A1, COMMD10, COMMD8, COMMD9, COPG2, COPZ2, COQ2, COQ9, CORO2A, COX17, COX7A2L, CPAMD8, CPEB1, CPEB3, CPED1, CPLX2, CPN1, CPNE4, CPSF4, CRAT, CRBN, CRTC3, CRYZ, CSE1L, CSKMT, CSMD1, CSNK1G2, CSRNP1, CSTF1, CSTPP1, CTCF, CTNND1, CTPS2, CTRC, CTSH, CTSK, CWC25, CYB561D1, CYGB, CYLC1, CYP11A1, CYP4A11, CYP4F2, CYYR1, DAB2, DACH2, DBH, DBN1, DBT, DCAF13, DCDC2, DCHS1, DCX, DDAH2, DDB2, DDX23, DDX4, DDX43, DDX52, DDX60, DEFB127, DENND2D, DENND4A, DEPDC1, DEPTOR, DFFB, DGKH, DHH, DIAPH2, DIS3, DIS3L, DLGAP1, DLGAP3, DLGAP5, DLK2, DLX6, DMD, DNAAF9, DNAI2, DNAJA2, DNAJB4, DNASE1L1, DOC2A, DOCK11, DOK4, DPH7, DPM3, DPP4, DPYSL3, DRC8, DRG1, DSTYK, DTL, DUS2, DUSP22, DYNC1H1, DYNC1LI1, EAPP, ECE1, ECHDC2, ECT2, EDRF1, EEF1A1, EEF1B2, EFCAB10, EFHC2, EHD1, EHHADH, EIF3J, ELAPOR1, ELAVL2, EMC2, EMID1, EMP3, ENAH, ENDOU, ENKUR, ENPEP, ENPP6, ENTPD7, ENTREP3, EPB41L3, EPCAM, EPGN, ERAS, ERBB4, ERG28, ERLIN1, ERLN, ERVMER34-1, ESCO2, ESYT1, ETNK2, EVI2B, EXOC1L, EXOC6, EXOSC9, EXPH5, EXTL2, EZHIP, EZR, F2, F2RL3, F8, FADS2, FAM114A1, FAM117B, FAM153A, FAM20A, FAM222B, FAM229A, FAM234B, FANCD2, FATE1, FAU, FBXL7, FBXO39, FBXO46, FBXW5, FCN3, FEM1B, FER1L6, FGF7, FH, FHAD1, FHL2, FKBP11, FKBP1A, FKBP7, FLG2, FLRT3, FMNL2, FMO1, FMO4, FNBP1, FNDC3A, FNDC3B, FNIP1, FNTB, FOXI3, FOXO3, FOXR1, FSHR, FTCDNL1, FUT9, FYCO1, G3BP2, G6PC2, GABRA2, GABRG1, GAGE12J, GALNT1, GALNT13, GASK1B, GATA2, GATAD1, GBF1, GBP1, GBP3, GCA, GDF6, GDI2, GFI1B, GFRAL, GIMAP4, GIPC2, GJA1, GKN2, GLI3, GLIS2, GNPDA2, GNRH2, GNRHR, GOLM2, GPC6, GPM6B, GPR137C, GPR160, GPR176, GPR62, GPX8, GREB1L, GRIK1, GRIK2, GRIK3, GSDMB, GSTA1, GSTA3, GSTA4, GSTP1, GTSF1, GXYLT2, GYG1, H2AC8, H2AJ, H2BC4, H2BC8, HACD3, HAP1, HAPLN1, HARS2, HBS1L, HCN3, HDAC7, HDAC8, HDAC9, HEMK1, HENMT1, HERC2, HERC5, HEXB, HEXD, HINT2, HK1, HLA-DRB5, HLTF, HMGA1, HMGA2, HMMR, HNRNPA0, HNRNPA1, HOXA6, HOXB6, HOXB7, HS2ST1, HSD17B1, HSDL2, HSF2BP, HSPA4, HSPG2, HTRA1, IARS1, IFI44, IFNA13, IFNB1, IFNLR1, IFRD2, IFT57, IGF2BP3, IGFBP7, IGFBPL1, IHO1, IL11RA, IL17C, IL18R1, IL1A, IL32, ILKAP, IMMP1L, IMPA1, INA, ING3, INHA, INPP5F, INSIG1, IQCB1, IQSEC3, IRF2, IRF2BP2, IRGQ, IRX3, ITFG2, ITGA6, ITGA7, ITGB2, ITIH2, ITIH3, ITIH6, ITPA, ITPKB, IVD, JAKMIP2, JAZF1, JCAD, JPH2, JPT1, KALRN, KANSL1L, KATNB1, KBTBD6, KCMF1, KCNA5, KCNJ13, KCNK5, KCNQ3, KCTD1, KCTD12, KCTD6, KCTD8, KHK, KHNYN, KIAA0586, KIAA1191, KIF11, KIF21A, KIF2C, KIFAP3, KIT, KIZ, KL, KLF13, KLF5, KLF9, KLHL29, KLHL3, KLHL4, KLHL42, KLHL8, KLHL9, KLK1, KLKB1, KLRB1, KLRF1, KLRK1, KMT2A, KRT5, L3MBTL1, L3MBTL4, LACTB2, LAMA1, LARP4B, LATS1, LCORL, LDB2, LDHAL6A, LEFTY2, LEPROT, LGR6, LHX8, LILRB4, LIMCH1, LIMS1, LNX2, LONP2, LOXL1, LOXL2, LPA, LPIN2, LRATD2, LRP1B, LRP4, LRRC14, LRRC40, LRRC8B, LRRK2, LRRN2, LRRN3, LRRN4CL, LRSAM1, LSM14B, LTBR, LUC7L3, LZTS1, MAGEC1, MAGED2, MAGEL2, MAGOHB, MAL2, MAML1, MAP3K5, MAP7D3, MARCHF9, MARCKSL1, MAVS, MC4R, MCTP1, MDM2, MED13L, MED17, MED24, MED31, MED9, MEDAG, MEFV, MEGF8, METTL1, METTL27, MEX3B, MGARP, MGST3, MIA2, MICAL1, MIDN, MIMS2, MIX23, MIXL1, MLXIP, MMGT1, MMP28, MMRN2, MNS1, MOGS, MORC1, MORC4, MPPED2, MPST, MROH9, MRPL10, MRPS27, MRPS31, MS4A6A, MSH5, MSI2, MSX1, MT-CYB, MT-ND5, MTAP, MTARC2, MTCH1, MTHFD2L, MTMR11, MTTP, MTX2, MUC1, MVD, MXRA7, MYD88, MYL12B, MYL6, MYL9, MYO16, MYOZ1, MYOZ2, MZT2B, N4BP2L2, NAA50, NAALADL2, NAB2, NACAD, NAIF1, NAPG, NBPF15, NCAM1, NCCRP1, NCEH1, NDFIP1, NDST3, NDUFS5, NECAB2, NEDD9, NEK1, NEK9, NFE2L2, NFIC, NIPAL2, NIPSNAP3A, NKD2, NKIRAS2, NKPD1, NLGN3, NNT, NOC3L, NOL4L, NONO, NOTCH2, NPAP1, NPAS2, NPAS3, NPEPPS, NPFFR2, NPTX2, NR0B2, NR1D1, NR4A3, NRCAM, NRIP3, NRM, NRP1, NTM, NTMT2, NUFIP1, NUFIP2, NUP210L, NUP88, NUTF2, NVL, NXF3, NXPH2, OASL, ODF2, OFD1, OOSP2, OPN3, OR10G4, OR10S1, OR11L1, OR1A2, OR51B2, OR56B4, OR7E24, OR8U3, OSBPL7, OSTF1, OTUB2, OVCH1, OXLD1, P2RX4, P2RY12, P3H2, P3H4, P4HB, PABPC5, PACSIN1, PAIP1, PAIP2, PAK1IP1, PAK3, PALM2AKAP2, PAN2, PAQR8, PARP8, PARP9, PATZ1, PCDHA2, PCDHAC2, PCDHB12, PCDHGA1, PCDHGA9, PCMT1, PCYOX1, PDIA5, PDLIM1, PDLIM3, PDP2, PDZD9, PDZRN3, PEBP4, PELI2, PEX11G, PEX26, PFDN2, PFDN5, PFN2, PGAP6, PGLS, PGLYRP1, PGM1, PGRMC1, PHF11, PHGDH, PHPT1, PHYKPL, PIF1, PIK3IP1, PIK3R4, PIP4K2B, PITHD1, PITPNB, PITRM1, PIWIL1, PKDREJ, PKIA, PLAAT3, PLAG1, PLAT, PLBD1, PLCD3, PLEKHA5, PLEKHA6, PLEKHG2, PLEKHJ1, PLIN2, PLK5, PLP1, PLPP3, PLS3, PLSCR1, PLXDC2, PLXNA2, PML, PNMA6F, POLR3F, POM121L2, POPDC1, POU5F2, PPIP5K1, PPP1R12B, PPP1R15B, PPP1R3A, PPP1R7, PPP1R9A, PPP2CA, PRDX6, PRG4, PRKACB, PRKAG2, PRKAR2B, PRKCA, PRL, PROCA1, PROK2, PRR11, PRR4, PRRT1, PRSS12, PRSS35, PRTFDC1, PSG7, PSME2, PSMG1, PTGER2, PTGIS, PTPN11, PTPN7, PTTG1IP, PURA, PWWP2B, PYCARD, PYGO1, RAB27B, RAB34, RACK1, RAD51, RAD52, RAF1, RALB, RALGAPA2, RALGPS1, RAN, RANBP3L, RAPGEF3, RASL12, RASSF10, RASSF5, RASSF6, RASSF9, RB1, RBFA, RBM46, RBMS1, RBMXL3, RBP1, RBP7, RCCD1, RCL1, RCOR2, RDH16, RECK, REEP6, RELN, RERG, REST, RFC3, RFLNB, RFTN2, RGS12, RGS20, RGS8, RHCE, RHOBTB1, RHOBTB3, RILPL2, RIMS2, RIPK2, RIT2, RNASE1, RNF135, RNF148, RNF2, RNF20, RNF217, RNF34, RNF43, ROCK2, RPE65, RPF2, RPL10, RPL10A, RPL11, RPL13A, RPL14, RPL15, RPL17, RPL18A, RPL19, RPL21, RPL23, RPL24, RPL27, RPL27A, RPL3, RPL30, RPL31, RPL34, RPL35, RPL35A, RPL37, RPL37A, RPL4, RPL41, RPL5, RPL7A, RPL7L1, RPL9, RPLP1, RPP25, RPP25L, RPP30, RPP40, RPS12, RPS14, RPS15, RPS15A, RPS16, RPS18, RPS19, RPS25, RPS27, RPS29, RPS3A, RPS4X, RPS5, RPS6, RPS7, RPS8, RPSA, RPUSD2, RSBN1, RSPH1, RSPH3, RSPO2, RSU1, RTKN2, RTN3, RTP1, RTRAF, RUNX1T1, S100A10, SACK1B, SAGE1, SALL4, SAMD9, SAP130, SATB1, SATB2, SCAMP5, SCFD1, SCGB3A2, SCGN, SCN3B, SCUBE3, SDHAF1, SEC11A, SECTM1, SEL1L3, SELENBP1, SELENON, SEMA4G, SEMA5A, SEMA6D, SEMA7A, SEPTIN2, SERBP1, SERINC1, SERPINA7, SERPINE1, SERPINE2, SERPINF1, SETD5, SETD7, SFI1, SFXN3, SGMS1, SGO1, SH3BP2, SH3BP4, SH3GL2, SH3PXD2A, SHBG, SIGLEC16, SIPA1L2, SKA1, SKP2, SLC14A2, SLC15A1, SLC16A1, SLC16A14, SLC16A9, SLC1A5, SLC22A4, SLC23A2, SLC23A3, SLC24A1, SLC25A42, SLC25A5, SLC27A6, SLC2A11, SLC2A14, SLC35A3, SLC38A1, SLC38A10, SLC39A14, SLC39A8, SLC44A1, SLC4A1AP, SLC4A8, SLC51A, SLC68A1, SLC9C2, SLITRK3, SLMAP, SLN, SMARCA1, SMC3, SMKR1, SMPDL3A, SMS, SNAP91, SNAPC1, SNCA, SNX10, SNX19, SNX21, SOHLH2, SORL1, SOWAHB, SOWAHC, SOX4, SOX6, SPATA31C1, SPATA7, SPC24, SPC25, SPN, SPOCK3, SPOP, SPRR2E, SPTSSA, SRF, SRPK3, SRPX2, SRSF10, SRSF12, SRSF3, SSC4D, ST3GAL3, ST6GALNAC3, ST8SIA4, STAG2, STARD8, STAT1, STK11IP, STK32B, STK36, STK39, STMN1, STOM, STUM, STXBP3, STXBP5L, STYK1, SUGT1, SYCN, SYCP2, SYCP2L, SYCP3, SYNDIG1, SYNGR4, SYPL1, SYT10, TACC1, TADA1, TAF1D, TAF5L, TAF9B, TARBP2, TAS2R14, TAS2R19, TAS2R5, TAX1BP1, TBC1D19, TBX5, TCF7L1, TCHP, TCTN1, TDRD1, TEAD2, TEDDM1, TENM4, TET1, TFAP2C, TGDS, TGFB1, TGFB1I1, TGIF1, TGM2, THAP1, THAP11, THAP12, THBS3, TIA1, TIAM1, TIGD5, TIMM9, TIMP2, TIMP4, TKTL1, TLE1, TLK1, TLN1, TLR3, TM7SF2, TM9SF1, TMCO6, TMEFF2, TMEM102, TMEM125, TMEM147, TMEM171, TMEM176A, TMEM176B, TMEM184A, TMEM187, TMEM225, TMEM233, TMEM37, TMEM40, TMEM43, TMEM45A, TMEM70, TMEM91, TMEM98, TMSB10, TMTC1, TNFRSF10D, TNFRSF1A, TNIK, TOB1, TOMM20L, TOMM34, TOP3A, TOR1AIP1, TOR1B, TP53TG5, TPCN1, TPM2, TRABD2A, TRDMT1, TRERF1, TRIM16, TRIM22, TRIM25, TRIM27, TRIM32, TRIM4, TRIOBP, TRMT2B, TRPC1, TSGA10, TSLIG2, TSLP, TSPAN3, TSPAN31, TSPYL6, TTC1, TTC3, TTK, TTLL3, TTLL8, TUBA1A, TUBB, TUBGCP6, TUNAR, TUT1, TWIST1, TXNDC9, TYW3, UACA, UBE2E2, UBE2G2, UBE2L6, UBE2NL, UBE2Q1, UBE2W, UBQLNL, UCHL1, UCKL1, UEVLD, UGDH, UGGT2, ULBP2, ULBP3, ULK4, UNC13C, UPF3B, UROD, USP13, USP15, USP20, USP45, USP46, UTRN, VASH1, VASH2, VAT1, VEZF1, VEZT, VIM, VKORC1, VPS35L, VRK1, VSTM1, VWA7, WDR17, WDR41, WDR43, WDR45, WDR5, WDR76, WEE1, WLS, WSB1, WWOX, WWTR1, XPOT, YWHAQ, ZBED11, ZBED4, ZBED8, ZBTB10, ZBTB20, ZBTB4, ZC2HC1A, ZC3H12B, ZCCHC10, ZDHHC19, ZFAND3, ZFP3, ZKSCAN1, ZMAT1, ZMIZ1, ZMYM3, ZNF12, ZNF135, ZNF169, ZNF175, ZNF215, ZNF227, ZNF229, ZNF234, ZNF267, ZNF268, ZNF280C, ZNF282, ZNF292, ZNF317, ZNF318, ZNF32, ZNF322, ZNF331, ZNF334, ZNF397, ZNF414, ZNF415, ZNF454, ZNF484, ZNF491, ZNF585B, ZNF595, ZNF606, ZNF627, ZNF641, ZNF66, ZNF674, ZNF700, ZNF722, ZNF746, ZNF780B, ZNF787, ZNF79, ZNF791, ZNF805, ZNF814, ZNF831, ZNF843, ZNHIT6, ZNRD2, ZNRF3, ZRSR2, ZYG11B, ZZZ3
Column: 41467_2024_51185_MOESM6_ESM.xlsx-SU_4C-adult_primordial_vs_primary_set_1

Paper: PMC11339373 (part 5 of 11)
